Paper: PMC12355261
Source: Rummagene, which extracts columns of genes from supplementary tables. Genes are given as human symbols even where the study used another organism, and not in the table's order.

Column: ao5c00839.nxml-1-Unnamed_0
Genes (14): ACTB HDAC1 BAX CDH1 RELA HAT1 BCL2 MMP2 CD44 DNMT3A KDM1A ITGB2 TNF EZH2
